Paper: PMC9748075
Gene lists read by software from the paper's tables and supplementary files (Rummagene). Names were converted to human gene symbols, whatever the organism studied; row order is not kept.

Column: fcvm-09-945854.nxml--Unnamed_0
Caption: DAPK1, TNFAIP6, PKN1, PLOD2, TRIP10, MYOF, DRAM1, ULK2, FSCN1, NR2F2, PFN2, DMPK, and LPR12 (**Table 5**)  Top 22 hub genes of common DEGs in IPAH and CTEPHIL1R1RHOBDAPK1TNFAIP6PKN1PLOD2MYOFWASF1ARHGEF1RB1TRIP10DRAM1ULK2ITM2BADD3APAF1LIMD1FSCN1NR2F2PFN2DMPKLRP12
Genes (22): DRAM1, RHOB, ARHGEF1, DMPK, NR2F2, MYOF, LIMD1, RB1, PKN1, PFN2, TRIP10, ITM2B, PLOD2, DAPK1, ULK2, FSCN1, TNFAIP6, IL1R1, LRP12, WASF1, APAF1, ADD3
